Paper: PMC12273913
Source: Rummagene, which extracts columns of genes from supplementary tables. Genes are given as human symbols even where the study used another organism, and not in the table's order.

Column: pone.0328509.s004.pdf-0-Target
Genes (37): ALOX5, APP, AURKA, BACE1, BMP1, CA1, CA14, CA4, CA5A, CA5B, CA6, CA7, CA9, CDK1, CTSL, EEF2K, EGFR, EP300, F3, GLO1, GSK3B, HSD11B1, HSD17B1, HSD17B2, MAOA, MET, MMP13, MMP8, MTOR, NFE2L2, PLCG1, PTGES, PTGS1, SERPINE1, SRC, TLR9, TOP2A

Column: pone.0328509.s004.pdf-1-RPS6KB1
Genes (25): ABCC1, ABL1, AGTR1, AKR1B1, ALPL, AURKB, BRAF, CHEK1, CHEK2, CLK3, DPP4, ESR1, GLI1, GLI2, HSP90AA1, MAOA, MCL1, PDK1, PIM1, PLK1, RAF1, ROCK2, STAT6, TYR, WEE1

Column: pone.0328509.s004.pdf-2-Cyclooxygenase-1
Genes (37): ABCC1, ADAM17, AGTR1, AKT1, AURKA, AURKB, BMP1, BRAF, CA1, CA12, CA14, CA2, CA5A, CA6, CA7, CA9, CELA1, CHEK1, EGFR, GCGR, GRIK1, GSK3B, HSD11B1, HSD17B3, MMP13, MMP14, MMP8, NOX4, PDK1, PREP, RAF1, RPS6KB1, SERPINE1, STAT3, TOP1, TYR, WEE1

Column: pone.0328509.s004.pdf-3-Interleukin-8_receptor_B
Genes (13): ALOX5AP, ALPL, BCL2, CFD, CSF1R, IMPDH1, IMPDH2, MAP3K12, MELK, SPHK1, SPHK2, THRA, THRB
